Paper: PMC11962220 (part 1 of 2)
Gene lists read by software from the paper's tables and supplementary files (Rummagene). Names were converted to human gene symbols, whatever the organism studied; row order is not kept.

Column: Data_Sheet_1.xls-Supplementary_Table_04-Table_S4_Genes_within_the_significant_loci_obtained_from_the_colocalization_analysis
Genes (46): AMIGO1, PPP2R3A, NPM1, ANAPC4, CDKAL1, MSL2, PSMA5, RAB5B, SYPL2, FGF18, SLC39A8, ATXN7L2, AP1G1, PMEL, RTN4RL1, KIAA0825, STAG1, PHF2, PHLPP2, IST1, ZNF23, CHST4, ERBB3, SLC35G2, POU5F2, NOVA1, MYBPHL, SORT1, CYB561D1, ZCCHC4, MARVELD3, NR2F1, NCAM1, BANK1, ZNF19, CDK2, TAT, IKZF4, FAM120AOS, PCCB, NCK1, IL20RB, ARB2A, ATXN1L, SUOX, FAM120A

Column: Data_Sheet_1.xls-Supplementary_Table_05-Unnamed_1
Genes (1001): ZFYVE1, NUDT15, RAB13, RAB3C, ATP5MJ, CEP170, ADAMTSL4, SLC29A4, SETBP1, TAOK2, PFKFB4, RCCD1, FASTKD5, ASAH1, SPATS2, FANCL, ARFGEF2, BANK1, JADE2, GMPPB, COA8, UBA7, ANKS1A, SPCS1, TARS2, NQO1, ANAPC4, RAD51, ITPR3, MAP3K19, PSMG1, TNFRSF13C, CELF1, MEF2C, PRSS8, PURG, MAPK3, NUP160, DNM2, ATG13, FHIP1A, RBL2, FAM216A, POLR2H, WDR82, RNF43, SUMO1, TG, NDUFS3, PFDN6, CALN1, FBXL19, DOC2A, SLC39A8, CPLX1, ZMAT2, CCDC93, DNMBP, BCKDK, IK, CCDC32, SEPTIN4, STAT6, CSDC2, TAPBP, MAPK6, RFTN2, SLC25A17, WNT3, DYNC1I1, PCM1, SATB2, LAT, TOM1L2, VRK2, HSD3B7, WDR6, PRKAG1, ZNF408, HCRTR1, ZNFX1, CNGB3, CRHR1, MSANTD4, MARVELD3, SLC27A3, AFF3, CPN1, SPNS1, PPP1CC, PLCL2, NAA80, TTBK1, ZNF771, SLC26A6, PHF5A, GPR146, GABRB2, NPIPB7, CSTPP1, GINM1, IFRD2, TTC21B, EIF4G1, PRR7, FOXO6, CADM2, SEMA3F, DOT1L, GID4, NPIPB8, PRDX2, ARF5, DCC, EXOC4, SLC38A2, PURB, ASXL3, GDPD3, CWF19L1, GRIN2A, FUBP1, NOP58, TPM3, HSD17B12, MLN, TSNARE1, NOL4L, PCDHA1, PTPRK, TBX6, INKA1, APBB3, CDK5RAP3, CRTC2, DAG1, ADD1, FAM184B, MSL2, C1orf21, LCT, DNAJC17, CELSR3, ITIH4, PLEKHM1, FIMP1, CCDC9B, DNAH1, SLC22A7, MST1R, KCNH3, C10orf95, QTMAN, GRK6, GALNT16, AUTS2, EXD2, LDB1, CNNM2, DGKZ, FAP, ARL4C, ELAVL2, CA10, KANSL1, TSPAN14, DDX18, AOC1, OST4, PRSS36, ZNF48, MAT1A, CKAP5, TMBIM6, SMYD5, PPP2R3A, PFKFB2, CUL7, SOX5, THPO, ZNF709, ZNF821, OR4C5, ILRUN, CIART, PHACTR1, CD14, SLC12A9, SEPTIN3, STIMATE-MUSTN1, NUDT12, SP5, SLC25A20, PBRM1, FAM43B, MAP1LC3B, RPRD2, SF3B1, C12orf76, PDS5A, ZMIZ2, PHF2, PRPF3, ZNF638, ETV7, ALMS1, TOB2, TMEM160, STAU1, PSMC3, GBF1, NDUFA2, APOC1, NICN1, RAET1G, MAPT, NPIPB6, DEF6, SPDEF, SP4, UBAP2L, NDUFA6, HMGN1, SLC39A1, TBC1D5, RBM25, MGAT3, KCND3, SH2B1, CFAP141, VKORC1, FBXO31, FAM186B, OGA, ZNF19, RAB3GAP1, DNAJB4, FAM120A, DMXL2, RAB11FIP5, HARS1, ZFYVE21, PPCDC, SLC6A4, NDUFAF3, IL20RB, QRICH1, ACMSD, SRRT, ASXL1, HSPD1, TCF4, MAST4, HPS6, ZCCHC4, LZTS3, COX19, ANKHD1, KIAA2012, OR5B2, CHADL, TBR1, PNPO, EFCAB5, CALU, RPS26, NPAS1, PPM1E, NEGR1, SGCZ, DOLPP1, TUSC2, NECTIN2, BOLL, HSPE1, TLCD3B, ARL17B, NPIPB9, HHLA2, SGF29, ANKS1B, ZNF76, FOXP1, C3orf62, CAB39L, DPYSL5, P4HTM, UQCC5, TRIP6, HIVEP3, BAHD1, AS3MT, PCDHA8, SDCCAG8, INSIG2, CREB3L4, POU5F2, TLR9, MADD, CA14, ZNF800, RUNX1T1, LRMDA, SLC75A1, GAD1, TULP4, R3HDM1, TAT, ANAPC7, EP300, FHL5, SRCAP, TANC2, LRRC4, TMOD2, LMOD1, UBOX5, KMT2E, AMBRA1, SLC7A13, CEP120, PCDHA3, RBM6, CORO1A, ATPAF2, RBX1, PALM, RMDN1, USP4, SRA1, KHK, EIF4EBP3, BCL11B, ESRRG, RHEBL1, PDE4D, ZCCHC14, KBTBD4, TMOD3, PPIP5K2, DESI1, IMPDH2, TCTA, THRB, FURIN, NKIRAS1, CLN3, VPS29, ANKHD1-EIF4EBP3, ZNF688, SRF, PPA2, SLC44A2, PHKG2, PRXL2A, CYP2W1, CACNA1I, TUBA1C, IL27, ORAI3, GCAT, AMT, SLC45A3, IPO9, TRIM37, NOP14, CHST4, FAM180B, VPS33B, NCKIPSD, SLC35G2, UQCC2, MARCHF5, SH2D4B, LYSMD2, PSEN1, PPP1R13B, TNRC6A, LATS1, KPNA2, PITX3, SYT1, NR2F1, ACP2, IHO1, SMG7, BPTF, SLC38A1, STK38, ST13, BLOC1S2, PHF7, TEX10, KNL1, SPPL2C, LRP4, MTMR2, C17orf58, MCRS1, TANK, HCK, GNB5, FGL1, MYL11, ZNF23, KIFC1, PACSIN1, MCHR1, C4BPA, SLC6A9, FNBP4, GABRA6, CDH15, RASSF1, INKA2, ANKK1, ANKRD13B, GPX1, PTK7, SKA2, ALAS1, DPP4, ATP2A1, CTF1, WRN, ERBB3, BAK1, CYB561, PRKAR2A, CYP17A1, PTCH1, NDST3, DYSF, SPI1, PDLIM7, ADCY2, HBEGF, XPNPEP3, PCDHA4, FAF1, NCK1, CPEB1, CPNE3, AGBL5, MIEF1, HAX1, SCAMP5, PPM1M, LHFPL3, CDA, APOE, NCAM2, ARTN, APOBR, KLF7, TWF2, OLFM4, JAZF1, ARPC3, RPP25, SYNGAP1, PTPRF, PPTC7, GADD45G, CCDC63, OR5B3, HEATR4, SHISA4, SYT7, ATF4, ATP2A2, TMEM89, QARS1, UFSP1, CUL9, MARS2, AKAP6, SAXO2, DCAF5, BBX, ZFP91, WWP1, XRCC6, COL16A1, RABEP2, RAET1E, KATNA1, WBP1L, APBA1, DCTPP1, FGFBP3, ADGRA1, GNAT1, DNAH11, PTPRN2, SUCLA2, BLTP3A, PHETA2, B4GALT2, ARHGAP1, SETD1A, AP1G1, AP3B2, NFATC2IP, C15orf62, KIAA0825, ATXN7L2, TRIOBP, CAMKV, PTPA, OR5B21, IGSF9B, AFG1L, GPN3, KCTD13, CPEB3, H1-0, DPH2, PREX1, COX7B2, ARFGAP2, ATXN2L, DALRD3, PPP4C, KMT2D, CHST10, DUSP11, STAB1, PCDHA2, UBE2E1, PSME4, GRK4, PROK2, POLL, PPIL4, NSF, NAGA, PTPRJ, DPYD, TMEM170B, SLC4A9, IP6K1, HYAL3, NREP, LCORL, UCN2, THSD7B, FGF8, KCNA4, SLC25A21, GCC1, CCDC134, CENPM, RIMS4, MAGI2, NUPR1, DYDC2, CYB561D1, UTRN, OR5B12, ARMH3, NUP210L, VAC14, AMIGO3, ERICH2, RANGAP1, DDB2, IGIP, TAB1, RAB5B, SBK1, PCDHA7, NT5C2, PCDHA5, TNRC18, CRIP3, EIF4E3, H2AZ2, TOMM40, GPR27, RNF123, FOXO3, AK5, BORCS7, DLL4, NCAPG, XRCC3, GLT8D1, C1QTNF4, LIN28B, MTCH2, KCNIP2, MON1A, RNASEH2A, DDN, PCDHA9, STIMATE, GNL3, SNX29, FBXW12, ZNF490, PRSS53, GCHFR, RHOA, LRP11, NOB1, SMDT1, LONRF2, SLFNL1, KLHDC8B, SSH2, CNTF, PCMT1, AKTIP, SUOX, SEPTIN1, RFT1, NOTO, MUSTN1, TMEM219, PRC1, SFXN2, YPEL3, PEF1, IER5L, FAM120AOS, RAB29, APH1A, TNRC6B, KCNAB2, SRPK2, MAML3, NCAM1, RBFOX1, DNPH1, CREB3L1, TDRD9, TNKS2, HS6ST3, SDK1, QTRT1, PRR15L, MED4, SCMH1, LRP1, MRPL2, LAMB2, TRAIP, FSCN3, NPM3, SORCS3, LSMEM2, SRSF3, DCAF4, ILF3, TMEM163, RPS17, NFIC, PMM1, ITIH3, ACBD4, MUL1, RGL2, DBN1, CPS1, COQ10B, PTPMT1, PLEKHA1, H1-3, OPN1SW, EMILIN1, EFL1, ADGRL2, EIF3C, ARHGAP15, ARMS2, STAG1, INVS, CORO6, PRR14, NPHP4, NFIX, CHRD, DRC3, STX4, CYP2D6, RNF114, MIGA2, SLC25A13, KATNIP, MYBPC3, BSN, ASPHD1, BTRC, CTNNA2, SYPL2, GARIN1B, TCF20, DMRTA2, LANCL1, SND1, TUSC3, SYNGR1, PCDHA6, FGF18, SLC9A8, EIF3CL, SLC39A13, ABCC2, MST1, ST6GAL2, KLC4, DNAJC1, F2, GSG1L, SOX11, ABTB3, GATB, CRAT, NSRP1, LSM4, POLR3H, OR4X2, IST1, RPS27, DHH, SFMBT1, CD19, DND1, NR1H3, FAM76B, IFIH1, AP3D1, RTN4RL1, CYSTM1, CFAP119, HTRA1, MEI1, RAPSN, CIMIP7, ZNF564, TM9SF4, PAXIP1, DCAKD, PPP1R3C, RPUSD2, BRWD1, SPATA2, GLYAT, KCNB1, BTAF1, ACO2, ALDOA, KIF3B, HOOK2, ZBTB22, GIT1, PRPF40B, TEF, C4BPB, BAG5, IPO13, CDC42, NFKB2, FSD2, PAX4, FAM131A, MOB4, JTB, RMDN3, EIF2B5, PAM, TTC12, HVCN1, STX1B, SHISA8, DISP2, NR1D2, ZNF689, IKZF4, NOVA1, LEMD2, KCTD20, PDE1C, PSMA5, PLCL1, HSF5, GALNT3, ACHE, TEX14, SOX6, GLDN, RAD51C, AMIGO1, SKIDA1, BAP1, INO80E, HARS2, NEXN, BTBD16, MIPOL1, PSD, WBP2NL, IFT81, MYH15, CDH8, IP6K3, RPL15, CHUK, KLC1, PMEL, TUFM, CHLSN, PLXNB1, HEXIM2, MLLT10, LTAP1, OSBPL10, IL34, MRTFA, CD2BP2, LRPPRC, PSMD14, LMTK1, FES, FBXL15, PPIA, GCA, NAV1, CUTA, ARB2A, NAT8, CACNA1E, COL11A1, SCG3, POFUT1, DRD2, IP6K2, BOLA2B, BEST2, SREBF2, FBXW4, SLC4A10, PLAGL2, TSHZ3, MARK3, RAI1, DCAF16, PHF1, LRRC10B, SORT1, UBXN4, ERBB4, HSPE1-MOB4, SLC24A3, CACNA2D2, OR4S1, FOXP2, DARS1, DYDC1, CAMK2N1, GLYCTK, NEK4, PRR11, SEMA3G, CLCN2, STT3B, PHLPP2, CTPS1, CUEDC2, NUMB, APEH, ERLIN1, IVD, MIGA1, UNC45A, NISCH, TMEM115, CDKN2C, CDK2, PGPEP1, NPRL2, ATXN1L, TBC1D10B, DNAJC22, FYN, LPXN, SULT1A1, PFDN1, L3MBTL2, ZC3H7B, UQCRC1, INTS3, PCGF3, TMCO6, CCDC24, WNT4, SLC41A1, BMPR2, ITIH1, WDR55, ZRANB3, SNU13, GIPC2, PHF20L1, GTF3C1, GABRA2, MTMR4, DPCD, MACIR, H4C8, NUP43, STRN, TPRKB, KNDC1, NT5DC2, ECM1, NPAS3, TET2, COL7A1, DENND4B, BAIAP2, WWP2, NUCKS1, HIRIP3, CDKAL1, MCM6, AGBL2, CEP57, HEXIM1, PKD2L1, ARHGAP27, HYAL2, ASTN2, IL21R, ARIH2, PAPLN, NPM1, DDX20, CDHR4, UFL1, CHAC2, KDM4A, GIN1, PXT1, ZNF646, PHGR1, USP19, BCL7C, ZMYND10, RPS19BP1, ATP23, HEATR5B, STAMBP, TCTN1, AGO2, PROX1, SULT1A2, NCF2, RAD9B, RBM5, SLC35A4, DDX27, RASA2, CSE1L, PACSIN3, SREBF1, C2orf78, SNRPC, PLCD3, GRM3, GATAD2B, GNAI2, KAT8, ZNF668, SLC24A2, COPZ2, MTSS2, NMT1, LRP1B, MYBPHL, KNSTRN, STH, ZNF785, DAND5, ELOVL3, CYB561D2, PM20D1, PCCB, CCDC71, ZC3H4, ATP6V0B, GRIA4, ST3GAL3, HYAL1, FN1, C1orf54, HTR5A, PTK2, KCNJ3, BCL11A

Column: Data_Sheet_1.xls-Supplementary_Table_05-Unnamed_3; Data_Sheet_1.xls-Supplementary_Table_05-Unnamed_26
Genes (1012): TNRC6B, ALMS1, FAM180B, TARS2, TAOK2, SPATA2, CSTPP1, PIGW, RNASEH2A, CCDC32, PITX3, SF3B1, TUBA1C, PPP4C, PSMA5, HVCN1, CD2BP2, OR5B12, DGKZ, ORAI3, LMTK1, HARS1, EXOC4, SNU13, LRRC4, ACBD4, PCDHA8, NFKB2, SMDT1, MED4, BSN, ARFGAP2, CYB561D1, AOC1, NDUFA2, PPIP5K2, ZNF638, NDUFS3, CRAT, DDX18, OR5B21, EFCAB5, FSCN3, CHADL, SPI1, CACNA1I, CSE1L, VAC14, PHGR1, EMILIN1, DYNC1I1, DRD2, TMCO6, CHAC2, GPR27, KMT2D, RABEP2, PCM1, TCF4, ABTB3, LIN28B, FES, IVD, PEF1, PCDHA7, FAM216A, SRRT, MYL11, ARMH3, ELAVL2, SREBF1, NSRP1, NR1H3, TMEM170B, DRC3, SUCLA2, CYP2D6, BMPR2, RAD51C, KATNIP, ACMSD, ZCCHC14, TBC1D5, PSEN1, SLC24A2, ZNF19, INKA2, TOB2, ADCY2, UBAP2L, NOVA1, CADM2, IGIP, SPNS1, FGL1, PALM, RPL15, SMG7, RAB13, DCAF5, UQCC2, XRCC3, OR4X2, MYH15, PAM, TG, DLL4, ARMS2, CPNE3, MAML3, NPAS1, ELOVL3, HAX1, PRPF3, SLC25A13, NEGR1, DOT1L, PFDN6, VPS29, MLLT10, TTBK1, VPS33B, PRR15L, SLC26A6, TBC1D10B, KNDC1, ALDOA, GNL3, ITIH3, NICN1, C3orf62, KCNAB2, HS6ST3, EIF3C, JTB, CDK2, ZMAT2, PPM1E, GPR146, APBB3, SEPTIN3, PLEKHM1, CD19, C2orf78, APBA1, LSM4, CCDC63, FANCL, CLN3, BANK1, IKZF4, ARHGAP15, PRC1, SLC25A21, HSD3B7, SULT1A2, MST1R, PRSS53, L3MBTL2, ALAS1, TDRD9, SH2B1, PM20D1, ZMIZ2, RNF123, PHF7, FNBP4, PSMG1, SLC35A4, NCAM2, AFG1L, SPDEF, PDLIM7, CHST10, DARS1, ERBB3, TPRKB, ZNF709, CTNNA2, POU5F2, SLC24A3, CHST4, ARTN, ANKHD1, ZFP91, RASSF1, GARIN1B, POFUT1, LRP4, MYBPC3, SFXN2, ZNF785, GCC1, NOB1, PPTC7, GTF3C1, CYSTM1, MUSTN1, OPN1SW, OLFM4, KCNJ3, SH2D4B, OSBPL10, DNAJC17, CNNM2, PBRM1, BAK1, TMEM163, FAM120A, TMOD2, MCHR1, TEX10, NCK1, SRA1, TPM3, IP6K2, OR5B2, POLR2H, NOL4L, DDX20, GNAT1, FAP, C17orf58, RHOA, PXT1, DDX27, SSH2, BAHD1, CEP170, CCDC93, F2, GNAI2, GRM3, NPIPB8, MTCH2, SOX11, VKORC1, APOC1, NOL12, KCND3, WWP2, INSIG2, MGAT3, ACHE, SLC39A13, PLCL2, PTPRF, RAB11FIP5, MOB4, PTPMT1, RAB5B, NT5DC2, PKD2L1, BAG5, PCGF3, TBR1, ZNF48, RBX1, NPM1, RFT1, NCAPG, COL7A1, GALNT3, TM9SF4, BRWD1, H3C8, NUCKS1, TRIOBP, ASXL3, ZNF688, UBOX5, MAP3K19, CORO6, FIMP1, PAPLN, ASAH1, WDR55, DNAJB4, IGSF9B, PFDN1, KMT2E, CEP120, EIF4G1, IL34, PRDX2, RBM5, AMT, SLC75A1, RNF114, PGPEP1, CACNA1E, ATP2A1, CTF1, FBXW4, IFRD2, XPNPEP3, HEATR4, COL16A1, TMEM160, ZNF76, UCN2, FUBP1, SLC25A17, CCDC134, NPHP4, UFSP1, PAX4, SYT7, PPP1R3C, ST13, DNAH1, SYNGAP1, CAMKV, STIMATE, NISCH, GSG1L, DCC, H4C6, MADD, PPCDC, CDKN2C, FOXP2, FBXL15, SUOX, FOXO3, TEF, DCAF4, HSD17B12, SOX6, WBP1L, ZFYVE21, NPIPB7, RBM6, H1-3, TNRC6A, KNSTRN, COX7B2, ZNF689, NPIPB6, ITIH4, FSD2, CELSR3, TULP4, WDR6, PTK2, PRSS8, KPNA2, MON1A, TUFM, FGF8, AMIGO1, MAP1LC3B, C1orf54, FURIN, TMBIM6, C10orf95, SEPTIN1, SLC6A4, EIF4E3, MAPT, FOXO6, NEXN, PFKFB2, RASA2, TSHZ3, IST1, DMRTA2, CACNA2D2, THRB, CDC42, SHISA8, LRPPRC, KANSL1, AP3D1, TUSC3, EIF2B5, RAB29, ZCCHC4, DNPH1, CIART, CDHR4, ZNHIT3, SCG3, MST1, ADGRA1, AP1G1, DPP4, TBX6, AMBRA1, KCNIP2, SLC4A9, RPUSD2, PHKG2, SLC39A8, AK5, RAD51, ERBB4, ZNF771, SLC25A20, OR4C5, HEXIM1, FGF18, PHF1, IPO13, PROK2, HTRA1, BCL11B, HHLA2, RPS27, RAET1E, SKIDA1, BTAF1, ETV7, LATS1, ZC3H7B, CPEB1, ITIH1, KBTBD4, TUSC2, SRPK2, PURG, DNMBP, CD14, ZC3H4, PSD, PCDHA3, SLC7A13, PRR7, COX19, LEMD2, SPCS1, DESI1, QTRT1, TTC21B, SLC45A3, TTC12, NREP, SRSF3, AUTS2, KNL1, IFIH1, WBP2NL, LZTS3, WNT3, ECM1, HSPE1, SRF, AGBL5, IPO9, H4C8, HSPE1-MOB4, NOP58, ILRUN, RAPSN, PPP1CC, BCL11A, HCRTR1, PRR14, ZNF23, CKAP5, MARS2, GIT1, KCNB1, ARL4C, COQ10B, NDST3, JADE2, RPP25, CREB3L1, CHUK, MSL2, GPN3, APH1A, TNFRSF13C, CNGB3, IMPDH2, APEH, NEK4, CDA, TMEM89, ARHGAP1, ILF3, DYDC2, IER5L, PLEKHA1, ARB2A, PURB, CFAP119, AKAP6, GBF1, ZFYVE1, SBK1, INO80E, CDH8, CALN1, CELF1, ANKRD13B, ARIH2, CYP2W1, UBXN4, NPAS3, LSMEM2, CENPM, MIEF1, ZRANB3, BOLA2B, CDH15, ANKS1A, DCTPP1, SULT1A1, TEX14, MSANTD4, KIF3B, H1-0, GABRA2, ZBTB22, GLYCTK, BBX, PAXIP1, SLC39A1, SDK1, GALNT16, THSD7B, GLYAT, SREBF2, SPPL2C, SETD1A, PSMC3, SLC6A9, DENND4B, PRXL2A, UQCRC1, WWP1, NUMB, RANGAP1, PDE4D, CCDC39, HSF5, BTRC, CRTC2, PHLPP2, UQCC5, MRPL2, MCM6, MTMR2, RNF43, RAI1, COA8, PPIA, NOTO, UNC45A, SLC35G2, SRCAP, KIFC1, RPS19BP1, ERLIN1, DDN, ARFGEF2, RTN4RL1, CWF19L1, SLC38A1, TRIM37, FAF1, CRIP3, PTPRN2, RHEBL1, XRCC6, TLR9, NPRL2, LYSMD2, PHF2, TRAIP, SPATS2, NQO1, THPO, UBE2E1, CCDC9B, GDPD3, PLAGL2, WDR82, ATP6V0B, VRK2, PCCB, SAXO2, LAT, C15orf62, STH, LTAP1, GCA, ZNF490, TAT, USP4, ZNF800, CA14, ATXN1L, RUNX1T1, ZNF668, CEP57, GRIA4, AMIGO3, CHRD, GATAD2B, INVS, FAM131A, CUL7, NAV1, PACSIN3, FHIP1A, ATPAF2, IFT81, HARS2, DCAKD, FAM43B, PLXNB1, PRSS36, PHETA2, SLC22A7, RPRD2, C4BPB, IHO1, NUP43, TOMM40, SLC44A2, HYAL1, STAG1, PSME4, ARL17B, QRICH1, KATNA1, FAM76B, USP19, C1orf21, ARF5, ATP23, INTS3, LRP11, KCNA4, DUSP11, C4BPA, STIMATE-MUSTN1, ANAPC7, PCDHA1, RIMS4, HSPD1, LMOD1, OR4S1, OGA, SORT1, NPIPB9, TNRC18, PTCH1, RAB3C, TWF2, GLDN, ATP5MJ, IP6K1, SLC38A2, OR5B3, GCAT, STT3B, CA10, DPYSL5, CCDC71, JAZF1, HIVEP3, BAP1, DNM2, SCAMP5, LANCL1, AGO2, RBL2, PCDHA5, ATF4, TOM1L2, GGNBP2, KCTD20, ANKS1B, ARHGAP27, CPEB3, DNAJC1, CPLX1, GRK4, SLC41A1, FAM120AOS, ANKHD1-EIF4EBP3, NUP210L, SLC27A3, LRMDA, MAPK3, GLT8D1, NFATC2IP, SGCZ, SLC4A10, PREX1, BTBD16, PLCL1, ATG13, AS3MT, FASTKD5, RGL2, CORO1A, AFF3, DMXL2, INKA1, PDS5A, RMDN1, CNTF, HYAL2, IK, CFAP141, MIPOL1, NMT1, HYAL3, CUTA, TCTA, SDCCAG8, STAT6, NSF, TSPAN14, KCNH3, PSMD14, MRPS21, TSNARE1, SATB2, GABRB2, PTPRJ, ZNF821, PTPA, ESRRG, LCORL, RBM25, SEPTIN4, SYPL2, AP3B2, ATXN2L, CTPS1, MIGA2, NCAM1, DCAF16, LDB1, DOC2A, DEF6, CYP17A1, ERICH2, MIGA1, PPA2, ST6GAL2, SFMBT1, H4C7, RAD9B, DNAJC22, CALU, KLC1, MTSS2, FOXP1, HEXIM2, ST3GAL3, NR2F1, SHISA4, SUMO1, ACP2, HEATR5B, ATP2A2, SYT1, BEST2, BCL7C, LRP1, NCF2, FN1, DYSF, CREB3L4, ADAMTSL4, CLCN2, PCMT1, SYNGR1, GIN1, MYBPHL, RBFOX1, EXD2, NPM3, GNB5, PACSIN1, PMEL, TCF20, MAT1A, LRRC10B, LONRF2, GAD1, COPZ2, ANAPC4, NAGA, IL20RB, FAM186B, FBXL19, SOX5, GRIN2A, BCKDK, CYB561D2, SGF29, ASB3, P4HTM, STAB1, HPS6, SP4, KLHDC8B, TANK, MAPK6, PRR11, NUDT15, FYN, FBXW12, POLR3H, CPN1, NCKIPSD, STX1B, SLC9A8, R3HDM1, CUL9, DHRS11, WRN, NDUFA6, MTMR4, TNKS2, NECTIN2, UBA7, SND1, DPCD, DYDC1, TCTN1, MLN, SLFNL1, CDK5RAP3, PLCD3, KAT8, H3C7, RPS26, PMM1, DDB2, PTK7, ZNF408, PROX1, ATXN7L2, PHACTR1, CHLSN, GADD45G, PHF5A, EP300, BLTP3A, SEMA3G, NR1D2, TLCD3B, MEF2C, ZNF564, PFKFB4, DALRD3, PRKAR2A, DBN1, ARPC3, HMGN1, STX4, KLF7, ASPHD1, UTRN, PHF20L1, CAB39L, NUPR1, QTMAN, GABRA6, CAMK2N1, NOP14, GPX1, SP5, NUP160, FGFBP3, EIF3CL, CSDC2, YPEL3, DAND5, HOOK2, CIMIP7, IP6K3, FAM184B, KIAA0825, CCDC24, NKIRAS1, ANKK1, RMDN3, MRM1, ASTN2, PCDHA9, AGBL2, SNRPC, SEMA3F, IL27, DAG1, DND1, RAB3GAP1, H2AZ2, RCCD1, GCHFR, TET2, CUEDC2, TRIP6, LCT, IL21R, GIPC2, NFIC, LHFPL3, SCMH1, GATB, ADGRL2, DHH, MCRS1, STAU1, BAIAP2, STAMBP, NAT8, B4GALT2, ACO2, NDUFAF3, SLC12A9, MUL1, OST4, MRTFA, TANC2, MAGI2, ABCC2, DPYD, MARK3, EIF4EBP3, HCK, KHK, SKA2, ZNFX1, GINM1, NFIX, TMEM219, LAMB2, MAST4, STK38, CPS1, MYO19, GRK6, LPXN, FBXO31, LRP1B, C1QTNF4, PRKAG1, NT5C2, KCTD13, TMEM115, DOLPP1, GMPPB, DPH2, PPIL4, HIRIP3, DISP2, MACIR, PCDHA6, MARVELD3, PRPF40B, NUDT12, ZNF646, SORCS3, ADD1, HBEGF, AKTIP, BPTF, ITPR3, TMOD3, POLL, SMYD5, TAB1, KLC4, BLOC1S2, BORCS7, RAET1G, PPP2R3A, MEI1, STRN, SLC29A4, PTPRK, BOLL, COL11A1, PNPO, GPR75-ASB3, H2BC9, PDE1C, HTR5A, TAPBP, RPS17, APOBR, CRHR1, ASXL1, RFTN2, SNX29, FHL5, WNT4, ZMYND10, DNAH11, CDKAL1, GID4, PPP1R13B, PCDHA2, CYB561, KDM4A, UFL1, APOE, PCDHA4, SETBP1, C12orf76, PPM1M

Column: Data_Sheet_1.xls-Supplementary_Table_05-Unnamed_10
Genes (1013): ZNF490, RASSF1, RAB3C, IL20RB, BLTP3A, APOBR, PIGW, PSD, BAG5, IMPDH2, WRN, FN1, CLCN2, ZFYVE1, INVS, SH2D4B, SCMH1, PTPA, CELF1, TM9SF4, POLL, FGF8, YPEL3, MARVELD3, CPEB1, MAP1LC3B, SLC22A7, CDK5RAP3, THPO, SLC6A4, LZTS3, TCTA, C3orf62, CCDC134, SULT1A1, ZNF564, PLCL1, INKA2, ARMS2, ZNF689, MAPT, APH1A, STAMBP, PRKAR2A, MRM1, SUCLA2, NFIC, CHRD, HYAL1, PTK2, SPATS2, CDH8, PLCL2, OGA, CPLX1, UQCC5, RAET1E, NEXN, GLDN, HYAL2, C2orf78, DNPH1, ITPR3, RAB11FIP5, ST3GAL3, GPX1, MRPL2, HOOK2, IGIP, COL11A1, APEH, PLEKHA1, PBRM1, SPNS1, ASPHD1, RBM6, SRRT, ZNF638, ZNF668, ST6GAL2, GLYAT, H3C7, RAD51, INTS3, AMIGO3, TMEM160, STIMATE, PROK2, IFT81, PHLPP2, DARS1, ERICH2, SLFNL1, RAB3GAP1, ECM1, BOLL, THSD7B, NT5DC2, CHUK, TNRC6B, RASA2, SNX29, MACIR, SLC35A4, NUMB, TAB1, CPS1, CIMIP7, ALAS1, L3MBTL2, CFAP141, DBN1, INO80E, GABRB2, SDK1, SLC27A3, NDUFA2, GLYCTK, FURIN, DAG1, FAP, EIF4G1, COX19, SMYD5, TEX10, CDC42, HSPE1-MOB4, IFRD2, C1QTNF4, ARHGAP15, PRR11, CAB39L, TNFRSF13C, HIVEP3, OR4C5, AMIGO1, CHST4, CEP57, STX4, IK, DGKZ, IER5L, IL34, NICN1, MYL11, HSF5, PPM1E, MTSS2, DCAF4, MYH15, TMEM89, CYSTM1, EXD2, OR5B21, PFDN6, EIF4EBP3, UQCRC1, FAM216A, ZNF709, ATP6V0B, TMBIM6, KLF7, VRK2, FHL5, ZFYVE21, PCMT1, ZBTB22, PRR14, SETBP1, KCTD20, NPM3, APOE, ARL17B, PCDHA7, NR2F1, TOB2, PPA2, LRP1, ANKHD1-EIF4EBP3, ASXL1, PCDHA4, KATNIP, PTCH1, ST13, SCAMP5, RAB13, OR4S1, PHF7, MYBPC3, IP6K3, LATS1, CNTF, ANKS1B, TRIM37, HPS6, HCK, MIEF1, NAT8, MAPK3, ZNF23, BEST2, LRMDA, H1-0, H1-3, PPP4C, CDKAL1, TANC2, SDCCAG8, PRXL2A, MCHR1, AOC1, PAM, PRPF3, SHISA8, CUL7, CDHR4, STT3B, LANCL1, HHLA2, CDKN2C, P4HTM, DMXL2, CD14, TNKS2, ZNF800, CFAP119, GIT1, BSN, SMDT1, SND1, C1orf21, GNAT1, SOX11, PFDN1, APBB3, RAPSN, GMPPB, MON1A, RHEBL1, BORCS7, THRB, DOC2A, ITIH3, RPS27, OPN1SW, DYDC1, HAX1, C1orf54, SRF, MAP3K19, SULT1A2, H2AZ2, SREBF2, SFMBT1, FBXL19, KCNAB2, XPNPEP3, R3HDM1, RABEP2, PACSIN3, PHACTR1, SLC44A2, BAIAP2, WDR55, KCNB1, TOMM40, RANGAP1, FGF18, FGL1, H4C7, PNPO, DISP2, DAND5, GSG1L, TNRC18, H2BC9, SLC25A21, BLOC1S2, GALNT3, MUL1, ANAPC4, CNGB3, OR4X2, GABRA2, SYPL2, FNDC3A, DRD2, KPNA2, PHF20L1, GCC1, USP4, CD19, SFXN2, MIGA1, BMPR2, MEF2C, PLAGL2, CACNA1I, SORT1, CCDC32, SLC39A8, ESRRG, APOC1, SF3B1, SLC4A10, MADD, DYDC2, UFSP1, PFKFB2, KCNA4, ADGRA1, GCA, GALNT16, ERBB3, COPZ2, GPN3, ELOVL3, PPP1R3C, TCF4, SLC6A9, AKAP6, EIF4E3, TUFM, OLFM4, DPYSL5, LSM4, FHIP1A, GLT8D1, PCDHA1, SHISA4, PPIP5K2, FAM184B, RUNX1T1, SETD1A, CREB3L1, GRIA4, CKAP5, DRC3, RMDN3, FAM120AOS, PAPLN, PDE1C, FSD2, AP3D1, B4GALT2, COL16A1, SEMA3G, HSD17B12, PRR15L, IPO9, SEPTIN4, PRSS53, SSH2, ANKK1, RNASEH2A, NPRL2, EIF3CL, PDS5A, KCND3, SLC38A2, NUDT12, QTRT1, ARHGAP27, KNSTRN, BAP1, SLC29A4, LRPPRC, LIN28B, GAD1, H4C8, ABTB3, NUPR1, KANSL1, POU5F2, DPH2, PCDHA5, DDX27, NPIPB7, TRIP6, NPIPB9, ANKRD13B, GATAD2B, LAMB2, PRSS8, AGO2, RFT1, NFIX, ARIH2, GGNBP2, PAX4, RAD9B, TRAIP, ATP5MJ, CORO1A, POLR2H, CTPS1, CPEB3, GIPC2, SRA1, PGPEP1, TCTN1, TARS2, MIGA2, SYT7, TAOK2, OR5B3, TOM1L2, ITIH4, FAM186B, PCDHA6, WDR82, CREB3L4, NEK4, WNT4, MRTFA, FOXO3, SPATA2, TMCO6, SLC26A6, HMGN1, LHFPL3, ZFP91, PMEL, PHKG2, TBC1D5, FNBP4, PSMG1, ATXN1L, GNL3, CACNA2D2, FSCN3, MAML3, FGFBP3, SREBF1, UBA7, PITX3, INSIG2, ATG13, SPDEF, SLC25A13, SPPL2C, RNF114, MAGI2, NSRP1, ZNF76, BTBD16, C12orf76, HTRA1, TMEM170B, SNRPC, IP6K1, PCDHA2, ATXN7L2, TMOD2, SAXO2, ZCCHC14, ATP2A1, MARS2, ACO2, NOTO, NPHP4, IVD, CHST10, PDLIM7, NUCKS1, RPRD2, CA10, TMEM219, PCDHA9, AP1G1, TEX14, MCRS1, PLEKHM1, RAD51C, ZNFX1, KBTBD4, LMTK1, DPP4, NCK1, CAMKV, TMOD3, CRIP3, LCT, TUSC3, GRIN2A, DALRD3, CHAC2, HARS2, MAPK6, NR1H3, GIN1, UTRN, MTMR2, CACNA1E, SYT1, ZMAT2, SKIDA1, CWF19L1, TAPBP, OR5B2, PRDX2, ATF4, IL21R, PPP1R13B, HTR5A, NFATC2IP, C17orf58, ZCCHC4, GID4, PCGF3, ERLIN1, SBK1, ADGRL2, DHRS11, NECTIN2, CNNM2, CCDC63, PPIA, TSNARE1, PCDHA3, KNL1, GBF1, IPO13, GABRA6, KDM4A, MCM6, FIMP1, TBX6, CTNNA2, SRPK2, DENND4B, DYNC1I1, PPP1CC, ADCY2, GNB5, GRK6, UNC45A, TNRC6A, SATB2, PXT1, ETV7, WBP1L, MED4, NREP, RBM25, DHH, PPTC7, FANCL, TMEM163, DCAKD, NAV1, KATNA1, SLC39A1, NOP14, MAST4, KHK, JAZF1, CUEDC2, SRCAP, LPXN, H4C6, MYBPHL, ILRUN, CHADL, TSHZ3, PRSS36, DDX20, ARPC3, COX7B2, CYP2W1, SEMA3F, TUSC2, IP6K2, LTAP1, CDK2, BPTF, ZNF688, RIMS4, TCF20, NOP58, ASTN2, LAT, RCCD1, DPYD, NPM1, WWP1, SORCS3, ERBB4, CENPM, GCHFR, GCAT, UBOX5, PHETA2, EIF3C, SNU13, PMM1, XRCC6, NOB1, SLC4A9, WDR6, DOLPP1, NUDT15, NMT1, PRKAG1, LONRF2, PREX1, NPAS1, RMDN1, COA8, DCC, ABCC2, PRC1, AS3MT, KLC1, MIPOL1, SEPTIN3, ZMIZ2, HSPE1, NUP160, BAK1, TSPAN14, MUSTN1, BCL11A, LRRC10B, NOL4L, F2, PPIL4, FAM76B, KMT2E, STH, ZC3H7B, SOX5, PSME4, CSDC2, KLHDC8B, FASTKD5, BTAF1, KLC4, PSMD14, TLCD3B, GARIN1B, C4BPA, AK5, CALU, PPP2R3A, TPRKB, STAU1, USP19, MSL2, DCAF16, LMOD1, HVCN1, PEF1, MEI1, ACHE, LRP4, RPL15, ALMS1, PRR7, HARS1, NEGR1, PTPMT1, KIFC1, FUBP1, CLN3, KCTD13, JTB, C15orf62, DND1, EIF2B5, DUSP11, ARHGAP1, SYNGR1, FAM120A, TULP4, NPIPB6, HEXIM2, ZNF785, RBL2, CTF1, QRICH1, HSD3B7, ARL4C, HBEGF, LDB1, SLC24A3, CD2BP2, SLC35G2, PTPRK, DDN, CUL9, FBXW12, HEATR4, ATP2A2, UFL1, GPR27, MTCH2, CYB561D2, SUOX, SCG3, LSMEM2, NPAS3, ZNHIT3, OSBPL10, DYSF, MLN, DESI1, PLXNB1, TPM3, MSANTD4, PAXIP1, PROX1, OR5B12, RBFOX1, IHO1, ZNF48, UBXN4, QTMAN, LRP1B, TG, SLC41A1, NR1D2, FAM131A, AKTIP, PHF1, DNMBP, MARK3, NISCH, NDST3, EFCAB5, NCAM2, HCRTR1, VAC14, CRTC2, RAB5B, RHOA, PLCD3, CDH15, NUP210L, RTN4RL1, TAT, C10orf95, STAG1, NOL12, MST1, POFUT1, PPM1M, ACBD4, CYP2D6, SEPTIN1, AMT, DCAF5, SLC7A13, CRAT, FYN, NCF2, WWP2, GRK4, CCDC9B, STIMATE-MUSTN1, ZMYND10, XRCC3, PURG, RPP25, CALN1, CELSR3, WBP2NL, SLC75A1, SLC25A20, AP3B2, KIF3B, HS6ST3, DOT1L, ANKS1A, DLL4, PHF5A, PFKFB4, GINM1, STAB1, ATP23, MST1R, CCDC71, NT5C2, ACP2, DNM2, ZC3H4, UQCC2, PSEN1, CCDC39, POLR3H, FBXO31, APBA1, SP5, PCDHA8, SRSF3, PSMA5, KNDC1, RNF123, SLC9A8, ANKHD1, ARMH3, FAF1, SLC25A17, UBAP2L, COL7A1, CYB561, NSF, NKIRAS1, MAT1A, TMEM115, RBM5, RAET1G, ARF5, VPS29, CSTPP1, FOXO6, TUBA1C, SLC38A1, TDRD9, SKA2, TWF2, CYB561D1, STRN, CAMK2N1, IL27, PKD2L1, ZNF821, PCM1, AFG1L, BANK1, PCCB, SGF29, FES, ADD1, MOB4, PTK7, DNAJC22, UCN2, CRHR1, FAM43B, GPR146, ELAVL2, PTPRJ, SYNGAP1, AMBRA1, SGCZ, CADM2, EP300, HEXIM1, KCNH3, ORAI3, HSPD1, DMRTA2, IFIH1, ILF3, IST1, ALDOA, CPNE3, PTPRF, RPUSD2, SLC39A13, NAGA, NCKIPSD, STAT6, DPCD, LRRC4, CIART, GDPD3, ATXN2L, GTF3C1, ADAMTSL4, BCL7C, NPIPB8, BCKDK, SPCS1, DNAJB4, ARB2A, RPS19BP1, TEF, PDE4D, CUTA, DEF6, NQO1, PPCDC, BAHD1, OST4, MRPS21, PM20D1, NDUFAF3, GATB, ZRANB3, JADE2, LRP11, RPS26, DDX18, H3C8, CPN1, DNAH1, FAM180B, BOLA2B, NFKB2, STX1B, GNAI2, RAB29, MLLT10, SUMO1, NDUFA6, RBX1, AFF3, RFTN2, FBXL15, UBE2E1, MGAT3, PSMC3, IGSF9B, SLC45A3, SP4, DNAJC1, SMG7, ITIH1, ARFGEF2, NDUFS3, PHF2, TTC21B, CHLSN, SOX6, AGBL2, TANK, TTBK1, FBXW4, WNT3, SLC24A2, HEATR5B, MYO19, ANAPC7, ZNF408, MTMR4, RNF43, RPS17, PURB, BTRC, NUP43, LCORL, CYP17A1, KMT2D, PRPF40B, ARTN, SPI1, PALM, LYSMD2, GPR75-ASB3, KCNIP2, BCL11B, CCDC93, RGL2, TRIOBP, TLR9, COQ10B, PACSIN1, TTC12, KCNJ3, NOVA1, AGBL5, HIRIP3, SLC12A9, NCAPG, ATPAF2, CEP170, KIAA0825, PHGR1, HYAL3, BRWD1, KAT8, KIAA2012, ASAH1, C4BPB, FOXP2, RAI1, CSE1L, ZNF19, VKORC1, ARFGAP2, AUTS2, CCDC24, GRM3, PTPRN2, STK38, EMILIN1, SH2B1, CORO6, INKA1, CA14, ZNF646, TET2, LEMD2, CEP120, ACMSD, CDA, DNAH11, NCAM1, TBR1, TBC1D10B, DDB2, BBX, GADD45G, ASXL3, IKZF4, DCTPP1, EXOC4, FOXP1, VPS33B, DNAJC17, ZNF771
